Paper: PMC12786111
Source: Rummagene, which extracts columns of genes from supplementary tables. Genes are given as human symbols even where the study used another organism, and not in the table's order.

Column: ijms-27-00077.nxml-Table_1-Gene_Name; ijms-27-00077.nxml-Table_2-Receptor
Genes (8): APLNR, AURKA, CYP2C19, EDNRA, F2R, KLK5, RAD51, TLR2
